Paper: PMC12667478 (part 2 of 3)
Gene lists read by software from the paper's tables and supplementary files (Rummagene). Names were converted to human gene symbols, whatever the organism studied; row order is not kept.

Column: ADVS-12-e09344-s002.xlsx-C_CDEs_peaks-Nearest_Ensembl
Genes (2156): A2M A3GALT2 AADACL4 ABCA8 ABCD3 ABHD16B ABHD2 ABI3BP ABLIM2 ABLIM3 ABRAXAS1 ABT1 ACACB ACAT1 ACBD6 ACCSL ACER2 ACER3 ACHE ACOT11 ACP5 ACP7 ACSBG2 ACSL1 ACSL3 ACSL5 ACSM2B ACTA1 ACTB ACTBL2 ACTG1 ACTR2 ACVRL1 ADA2 ADAM11 ADAM17 ADAM2 ADAMTS1 ADAMTS10 ADAMTS15 ADAMTS2 ADAMTS5 ADAP1 ADAT2 ADCY7 ADGRB2 ADGRD1 ADGRE1 ADGRF1 ADGRF5 ADGRL1 ADI1 ADO ADRA2C ADRB1 ADRB2 ADTRP AEBP2 AFAP1L2 AGAP1 AGO1 AGO4 AGPAT2 AGPAT3 AGR3 AGRP AGTPBP1 AGTRAP AHCYL1 AHDC1 AHR AIRIM AK2 AKIRIN2 AKTIP ALAS1 ALCAM ALDH1A2 ALDH1L1 ALDH2 ALG10 ALG10B ALG1L2 ALKBH3 ALOX12B ALOX5AP ALPL AMMECR1L ANAPC15 ANAPC4 ANG ANGPTL1 ANGPTL4 ANK2 ANKDD1A ANKRD1 ANKRD33 ANKRD40CL ANO10 ANP32D ANPEP ANXA5 AP1M1 AP1M2 AP3M2 APBB1IP APBB3 APLP2 APOA4 APOL2 APOL3 APOL4 APOL6 AQP1 AR ARAP3 ARC ARFGAP3 ARGLU1 ARHGAP12 ARHGAP15 ARHGAP18 ARHGAP20 ARHGAP23 ARHGAP27 ARHGAP28 ARHGAP29 ARHGAP39 ARHGEF1 ARHGEF2 ARHGEF37 ARID1B ARID5B ARL11 ARL8B ARMC3 ARMC9 ARPC1B ARRB1 ARRDC2 ARSA ARSI ART4 ASAP1 ASAP2 ASCL2 ASDURF ASGR1 ASGR2 ASIC1 ASIC4 ASL ASXL1 ATAD3A ATG16L1 ATG16L2 ATL2 ATOH8 ATP11A ATP2A2 ATP2B1 ATP4B ATP5MC1 ATP5MJ ATP6AP2 ATP6V1B2 ATP6V1H ATP8A1 ATXN2 ATXN2L AUH AURKAIP1 AXIN2 AZGP1 B2M B3GALNT1 B3GNT2 B3GNT7 B4GALT5 BAG5 BANF2 BATF BATF3 BAZ1B BAZ2B BCAR1 BCL2A1 BCL2L14 BCL7B BDKRB2 BHLHA9 BHLHE41 BICRA BIK BIN3 BLOC1S3 BLTP1 BMF BMP2 BMP2K BMP4 BMP5 BMPR1A BNIP3L BOD1 BPI BPIFA2 BPNT2 BRD1 BRI3 BSG BTF3 BTG2 BUB3 C11orf42 C11orf96 C14orf132 C14orf180 C16orf54 C16orf78 C16orf86 C1QTNF12 C1QTNF5 C1orf115 C1orf116 C1orf162 C1orf52 C20orf202 C3 C5orf46 C9orf152 C9orf72 CA4 CABCOCO1 CABLES1 CABP2 CABP7 CACNA2D2 CACNA2D3 CACNB3 CACNG6 CACUL1 CALM1 CALM3 CAMP CAPN12 CAPN13 CAPZB CARD19 CARHSP1 CARMIL2 CASS4 CAT CAV2 CAVIN2 CAVIN3 CBFA2T3 CBR4 CBS CBX6 CBX7 CCDC13 CCDC170 CCDC177 CCDC185 CCDC42 CCDC69 CCDC71L CCDC8 CCL18 CCL2 CCL21 CCL26 CCL3 CCL8 CCM2L CCN1 CCN2 CCN5 CCN6 CCNE1 CCNI CCNYL1 CCR1 CCR2 CCR3 CCR4 CCR7 CCRL2 CCSER2 CD14 CD180 CD28 CD2AP CD34 CD38 CD3E CD4 CD40 CD47 CD5 CD55 CD74 CD82 CD83 CD9 CDC23 CDC25A CDC40 CDC42BPA CDC42BPG CDC42EP1 CDC42EP2 CDC42EP3 CDC7 CDH16 CDH23 CDH5 CDHR3 CDIPT CDK1 CDK9 CDKN2AIP CDKN3 CDON CDRT4 CDT1 CDV3 CDX1 CEACAM16 CEACAM4 CEACAM6 CEBPA CEBPD CEBPE CELA3B CEMIP2 CENPO CENPV CEP170B CEP63 CES4A CETP CFAP126 CFAP161 CFAP54 CFL2 CGGBP1 CHAC1 CHAC2 CHD1 CHERP CHI3L1 CHKA CHMP1A CHMP4B CHMP6 CHRAC1 CHRDL2 CHRM1 CHRNA6 CHRNA9 CHST12 CHST15 CHST3 CHST7 CHSY1 CIB4 CIBAR2 CIDEA CIDEC CIITA CIMAP1D CIMIP1 CIMIP6 CIROZ CKB CKS2 CLDN23 CLDN5 CLDN9 CLEC10A CLEC18A CLEC3B CLIC4 CMBL CMC1 CMIP CMTM4 CMTM6 CMTM8 CNOT11 CNOT6 CNOT8 CNPY1 CNR2 CNTF CNTFR CNTROB COL13A1 COL14A1 COL15A1 COL16A1 COL18A1 COL5A1 COL6A1 COL6A2 COL6A3 COLEC11 COLQ COMP COPRS COPS8 COQ8A CORO1A CORO1C COX4I1 COX7A1 CPAMD8 CPEB4 CPLANE2 CPM CPNE2 CPNE5 CPQ CPSF6 CPT1A CPT2 CR2 CRABP1 CRB2 CREB3L1 CREM CRIP1 CRISPLD2 CRK CRY2 CRYBA2 CRYBA4 CRYGN CSE1L CSF1 CSF2 CSF2RB CSF3R CSNK1D CSNK1G3 CSNK2A3 CSPG4 CSRNP1 CST3 CTAGE1 CTCFL CTLA4 CTNNA1 CTNNB1 CTPS1 CTR9 CTRC CTSB CTSC CTSD CTSL CTSZ CTTNBP2NL CTU1 CWC15 CWC27 CX3CL1 CX3CR1 CXCL2 CXCR1 CXCR2 CXCR3 CXCR4 CXCR5 CXXC5 CYB561 CYB561D1 CYB5A CYB5B CYB5R3 CYP1A2 CYP1B1 CYP2R1 CYP2S1 CYP46A1 CYP4B1 CYP8B1 CYRIA CYS1 CYSLTR2 CYTH4 CYTL1 DAAM1 DAB2 DAB2IP DAG1 DAND5 DAPK1 DAPK2 DARS1 DBN1 DCAKD DCANP1 DCP2 DDIT4 DDX43 DEDD2 DEGS2 DELE1 DENND2A DENND3 DENND4A DENND4C DENND5A DHRS2 DHRS3 DHRS7B DHRS9 DIO3 DIPK1B DLC1 DLK1 DLL4 DLST DMAC1 DMBT1 DNAAF4 DNAH5 DNAI2 DNAJC1 DNAJC13 DNAL1 DNASE1 DNASE2B DNPEP DOK2 DPEP3 DPF1 DPH3 DPH5 DPRX DPYSL2 DRAM1 DRC2 DRC7 DRC8 DRD3 DRD5 DRGX DTWD1 DUSP1 DUSP23 DUSP4 DUSP5 DUSP6 DUSP8 DUT DYRK1A DYSF E2F1 ECHDC1 ECRG4 EDAR EDC3 EDN1 EDN2 EED EEIG1 EFEMP1 EFNA1 EFNB1 EFNB2 EGFL7 EGFLAM EGR1 EGR3 EID2 EIF4E3 EIF4G3 ELF2 ELK3 ELN ELOA EMB EMC3 EMD EMID1 EML1 EML4 EMP1 EMP2 ENAH ENG ENSA EOMES EPAS1 EPB41L4B EPC1 EPC2 EPDR1 EPOR EPS8L3 ERAP1 ERCC6L2 ERICH4 ERRFI1 ETAA1 ETS1 ETV1 ETV4 EVA1B EVI5 EXOC2 EYA3 EZH1 EZR F12 F2RL3 FABP5 FADD FAHD2A FAM107B FAM110D FAM117A FAM174B FAM187B FAM20C FAM240A FAM241A FAM50B FAM53A FAM78A FAM86B2 FAM90A26 FAM9C FASLG FBLN1 FBN3 FBP1 FBXO47 FBXO48 FCER2 FCGR1A FCGRT FCHSD2 FCN1 FCN2 FCRL5 FDX1 FEM1C FERMT2 FFAR2 FGD2 FGF1 FGF18 FGF21 FGF3 FGFR3 FGFRL1 FGR FHAD1 FILIP1 FKBP11 FLT1 FMOD FOS FOSL2 FOXD4 FOXF1 FOXF2 FOXI1 FOXJ2 FOXN2 FOXN3 FOXP2 FOXQ1 FOXS1 FPGS FPR1 FPR2 FPR3 FRAT2 FRMD4B FRS2 FRS3 FSTL1 FURIN FXYD4 FXYD6 FYCO1 FZD1 FZD5 G3BP2 G6PC1 GADD45A GADD45B GADD45G GAL3ST2 GALNT12 GALNT15 GALNT5 GALR1 GAS2L1 GATA5 GATA6 GCLC GCNT1 GCOM1 GDF10 GEM GET1 GFI1 GFPT1 GFRA2 GGTA1 GGTLC1 GIMAP2 GIMAP4 GIMAP5 GIMAP6 GIMAP7 GJA5 GJB1 GLCE GLIPR2 GLIS2 GLIS3 GLRX GLS GMFG GMPR GNA15 GNAQ GNAT3 GNB1 GNG8 GNL2 GNLY GNPDA1 GP9 GPAM GPAT3 GPC1 GPHB5 GPIHBP1 GPR132 GPR135 GPR141 GPR157 GPR160 GPR3 GPR6 GPR68 GPR78 GPR88 GPRIN2 GPX3 GRAMD1A GRAMD2B GRHPR GRXCR1 GRXCR2 GSE1 GSG1 GSK3B GSTP1 GTPBP4 GUCA2A GYPC GZMB GZMM H1-8 HAAO HABP2 HACE1 HAPSTR1 HAS2 HAS3 HAUS3 HCRTR1 HDAC7 HEG1 HELB HELT HELZ HEMK2 HERC1 HES4 HEXIM2 HEY1 HGF HHEX HIF3A HILPDA HJV HLA-DOA HLA-DPA1 HLA-DQA1 HLA-DRA HLA-E HMCN1 HMGCS2 HMGN2 HMX1 HNRNPLL HOMER3 HP HPCAL1 HPGD HPS6 HS3ST1 HS3ST6 HS6ST1 HSD11B2 HSD17B4 HSD17B6 HSPA8 HSPA9 HSPB3 HSPB8 HTR1D HTRA3 HVCN1 HYAL1 HYI ICAM1 ICAM3 ICOS ICOSLG ID3 IER2 IFFO2 IFI27L2 IFI30 IFI6 IFIT1B IFIT2 IFIT3 IFITM3 IFNB1 IFNL3 IFRD1 IFT81 IGF2R IGFBP3 IGFBP4 IGFBP5 IGIP IGSF23 IKZF1 IL10RA IL12RB1 IL13 IL15RA IL16 IL17C IL17RA IL17RE IL1R1 IL21R IL22RA2 IL24 IL2RB IL32 IL33 IL33R IL4R IL6ST INAFM2 INCENP INHA INHBA INIP INKA2 INO80 INO80C INPP5D INSIG1 INSIG2 IPO5 IQSEC1 IRAG1 IRF1 IRF2BP1 IRF2BPL IRF4 IRS2 IRX1 IRX2 IRX5 ISCU ISLR ISOC2 ITGA11 ITGA6 ITGB1 ITGB3 ITIH5 ITM2B ITPR2 ITSN2 IVD IYD JADE1 JAG2 JARID2 JCAD JDP2 JMJD1C JPH2 JPH3 KANK3 KAT5 KAT6B KAZALD1 KBTBD12 KBTBD13 KBTBD8 KCNA10 KCNA2 KCNA3 KCNE2 KCNF1 KCNG2 KCNJ1 KCNJ12 KCNJ2 KCNK5 KCNQ4 KCNS3 KCP KCTD12 KCTD15 KCTD6 KDM8 KHDRBS1 KIAA0040 KIAA1671 KICS2 KIF12 KIF21B KIF25 KIF7 KIFC1 KIFC3 KIRREL1 KIT KL KLC1 KLF13 KLF15 KLF2 KLF4 KLF6 KLF9 KLHL24 KLHL29 KPNA2 KRT24 KRT85 KRTAP5-11 LAIR1 LAPTM5 LARP1 LAT LATS2 LBH LBHD2 LCLAT1 LCN12 LDLRAD1 LDLRAP1 LGALS1 LGALS2 LGALSL LGMN LHFPL7 LIAT1 LILRA5 LILRA6 LILRB1 LIMD1 LINGO3 LIPG LIPH LITAF LMBR1 LMNB1 LMO1 LMO2 LMX1B LOC102724428 LOC102724652 LOC124900467 LOC400499 LPCAT1 LPIN2 LPL LRATD2 LRCOL1 LRFN2 LRFN3 LRP5 LRP6 LRRC30 LRRC32 LRRC37A LRRC3C LRRC49 LRRC63 LRRC74A LRRC75A LRRC8D LRRFIP1 LRRK2 LRRN4 LSM10 LSM11 LSM3 LSP1 LTA4H LTBP4 LUZP1 LUZP4 LY6E LY6G5C LY6H LYPD2 LYRM1 LYZ LYZL2 MAB21L3 MAB21L4 MACROH2A2 MAF MAFB MAFF MALL MAML3 MAN1A1 MAN1C1 MAN2A1 MAN2B1 MAP1LC3B2 MAP2K3 MAP3K10 MAP3K14 MAP3K8 MAP4 MAP7D1 MAPK1 MAPK13 MAPK1IP1L MAPK3 MAPKAPK2 MARCKSL1 MARCO MATN1 MATN4 MATR3 MAVS MAX MB MBIP MBOAT2 MCFD2 MCL1 MCM5 MCU MDFI ME1 MEAK7 MED11 MED13L MED30 MED4 MED8 MED9 MEF2A MEF2D MEFV MEGF9 MEIS3 MEOX1 METRN METRNL METTL2B METTL6 MFAP4 MFSD2A MGAT1 MGP MIA MIB2 MICAL2 MICALL2 MIIP MISP MITF MKNK2 MKRN2 MLN MLNR MLPH MLXIP MMP15 MMP28 MNDA MOB1A MOB1B MOB2 MOB3B MOGAT1 MORF4L1 MPC1 MPL MPP7 MPRIP MREG MRFAP1L2 MRGBP MRGPRD MRGPRF MRO MRPL1 MRPL11 MRPL14 MRPL17 MRPL20 MRPL27 MRPL38 MRPS18A MRPS23 MRPS5 MRTFB MSMP MSN MST1R MT2A MT4 MTHFD2L MTM1 MTPAP MTURN MTX2 MUCL3 MXD4 MXI1 MYADM MYCL MYEOV MYH10 MYH9 MYL3 MYL4 MYLIP MYLK2 MYLK4 MYMK MYMX MYO10 MYO1B MYOC MYOM3 MYOT MYSM1 N4BP1 NABP1 NACC2 NAIP NAMPT NANOS1 NANS NAV1 NAV2 NBPF19 NBPF20 NBPF26 NBPF9 NCF2 NCK2 NCOA1 NCOR2 NCR2 NDEL1 NDFIP1 NDRG1 NDRG4 NDUFA12 NDUFB3 NDUFB4 NEB NEDD4L NEDD9 NEK6 NENF NEURL1B NEURL3 NEUROG1 NFATC1 NFATC3 NFE2 NFIA NFIC NFIX NFKB2 NFKBIA NFKBIZ NHLH1 NHLH2 NHLRC2 NHLRC3 NKX1-1 NKX2-6 NLRP12 NLRP3 NMRAL1 NMUR1 NNMT NOC4L NOD2 NODAL NOLC1 NOS1 NOS2 NOTCH2 NOTCH2NLA NOTCH2NLB NOTCH4 NOTO NOTUM NPFFR1 NPIPA7 NPIPB13 NPTX1 NPY4R NR1H2 NR2F1 NR3C1 NR4A2 NR5A2 NRARP NRGN NRIP3 NRP1 NRP2 NRROS NSD1 NT5DC4 NT5M NTAQ1 NTMT1 NTSR1 NUAK1 NUCLEOLIN NUDT14 NUP160 NUP188 NUP210 NUTM2A NVL NXPH3 NXT1 OAZ2 OBSCN ODF1 ODF4 OLFML3 OLIG2 OPN1LW OPRD1 OPTC OR10AD1 OR14J1 OR1F1 OR2S2 OR56B4 OR5B21 OR6S1 ORAI2 ORM1 OSBPL10 OSBPL11 OSBPL7 OSBPL9 OSGIN1 OSGIN2 OSR1 OSTF1 OTOS OTUD1 OTULINL P2RX7 P2RY6 P2RY8 P4HB PABPN1L PACRGL PACSIN2 PADI2 PAFAH2 PAG1 PAPLN PAPSS1 PAPSS2 PAQR5 PAQR8 PARD3B PARP11 PARP8 PAX8 PCBP3 PCDH1 PCK1 PCM1 PCSK9 PDCD1 PDCD1LG2 PDCD6IP PDCL PDE4B PDE4D PDGFA PDGFB PDGFC PDGFRB PDHX PDK4 PDLIM1 PDLIM3 PDPK1 PDZD8 PEAK3 PEBP4 PECAM1 PELI2 PELO PEMT PEX14 PEX39 PFDN1 PFKFB3 PGF PGM2 PHACTR2 PHACTR3 PHC2 PHLDA1 PHLDA2 PHOSPHO1 PIAS1 PICALM PID1 PIGR PIGV PIK3CD PIK3R1 PIM1 PISD PITPNA PITPNM2 PITPNM3 PKDCC PLA2G2D PLA2G2F PLA2G4D PLA2G4E PLA2G4F PLAC8 PLAT PLB1 PLCG2 PLCXD1 PLEKHA2 PLEKHB1 PLEKHF1 PLEKHG6 PLEKHM2 PLEKHM3 PLEKHO2 PLIN2 PLLP PLPP1 PLPP2 PLPP7 PLXNA1 PLXNA2 PLXNC1 PLXND1 PMEPA1 PNRC1 PODXL POLD3 POLR2M POMGNT2 PON1 POP1 POP4 POPDC2 PP2D1 PPA1 PPARA PPARGC1B PPCDC PPIF PPP1R15A PPP1R16B PPP1R21 PPP1R26 PPP1R35 PPP2R2A PPP4R4 PPP6R3 PPTC7 PRCD PRDM1 PRDM11 PRDM2 PRELP PREX1 PRF1 PRG4 PRICKLE2 PRIM2 PRKAG3 PRKCD PRKCQ PRLHR PRMT2 PRMT2IP PROK1 PROP1 PRP4K PRPH2 PRR29 PRR5 PRSS48 PRTG PRX PSD4 PSEN2 PSMA3 PSMB1 PSMD12 PSME3IP1 PSMG1 PSTPIP1 PTAFR PTAR1 PTBP1 PTCD2 PTCRA PTEN PTGER2 PTGER4 PTGIR PTGIS PTGS1 PTH1R PTK2 PTP4A1 PTP4A2 PTPDC1 PTPN1 PTPN2 PTPN20 PTPN23 PTPN7 PTPRJ PTPRM PTPRO PTTG1IP PUM2 PURB PWWP2B PXDN PXYLP1 PYGM QPCT QSOX1 QTMAN QTRT2 RAB11A RAB17 RAB27B RAB3IL1 RAD23B RALB RALGAPA2 RALY RANBP3L RANBP9 RANGRF RAP1B RAPGEF3 RAPH1 RASA3 RASA4 RASD2 RASEF RASGEF1B RASGRP1 RASL11A RASL12 RASSF10 RASSF2 RASSF3 RASSF5 RBBP6 RBM14-RBM4 RBM15 RBM17 RBMS1 RBMS2 RBP7 RBPJ RBPMS RBSN RCAN3 RCBTB2 RD3 REELD1 RELL1 RELT RERE RETN REV1 REXO5 RFLNB RFPL3 RFT1 RFTN1 RFX8 RGCC RGS12 RGS2 RGS3 RGS6 RGS9 RHOBTB2 RHOU RIC1 RILPL2 RIN1 RIN2 RIPOR2 RIPOR3 RLF RLIM RLN3 RMDN2 RNASE1 RNASE2 RNASE3 RNASE4 RNASE6 RND1 RNF126 RNF130 RNF138 RNF187 RNF19B RNF222 RNF223 RNF38 RNLS ROBO3 ROBO4 ROCK1 ROCK2 ROPN1 ROR1 RPAP3 RPE65 RPH3AL RPL19 RPL24 RPL29 RPL3 RPL37A RPLP1 RPN1 RPS14 RPS3 RPS6KA3 RPS6KL1 RPTN RPUSD3 RPUSD4 RRAD RRAGC RRAS RRAS2 RREB1 RSPH1 RTN4 RTN4RL2 RTRAF RUBCNL RUFY4 RUNX1 RUSF1 RXRA RXRG RYBP S100A10 S100A16 S100A3 S1PR1 S1PR2 S1PR3 S1PR4 SAMD4A SAMHD1 SAR1A SARAF SASH1 SAXO4 SAXO5 SC5D SCAMP4 SCARB1 SCEL SCGB1A1 SCGB1C2 SCGB3A1 SCHIP1 SCML4 SCN4A SCN4B SCUBE3 SDHB SEC11A SEC14L1 SEC14L3 SEC22B SEC61B SEC62 SELENON SEMA3C SEMA3G SEMA4B SEMA6B SENP8 SEPHS1 SEPTIN10 SEPTIN9 SERBP1 SERHL2 SERP2 SERPINA1 SERPINB1 SERPINB6 SERPINB9 SERPINE1 SERPINH1 SESN3 SETD7 SETMAR SF3B1 SFRP2 SFRP5 SFTA2 SFTPA1 SFTPB SFTPD SGK1 SH2B3 SH2D6 SH3BP2 SH3BP5 SH3BP5L SH3GLB1 SH3PXD2B SHANK2 SHANK3 SHB SHH SHISAL1 SHLD1 SIAH3 SIGLEC10 SIGLEC14 SIGLEC8 SIGLEC9 SIK1 SIK2 SIL1 SIRPA SIRT5 SKIDA1 SLC12A7 SLC14A1 SLC15A3 SLC16A14 SLC16A5 SLC16A9 SLC18A1 SLC19A3 SLC1A5 SLC1A7 SLC20A1 SLC20A2 SLC22A6 SLC22A8 SLC23A2 SLC24A4 SLC25A19 SLC25A24 SLC25A30 SLC25A37 SLC25A4 SLC25A45 SLC25A51 SLC29A3 SLC2A6 SLC34A2 SLC35E2B SLC35F6 SLC35G3 SLC38A10 SLC38A8 SLC38A9 SLC3A2 SLC40A1 SLC43A3 SLC44A1 SLC45A1 SLC45A4 SLC48A1 SLC4A3 SLC4A7 SLC5A12 SLC5A9 SLC60A1 SLC61A1 SLC66A2 SLC6A1 SLC6A6 SLC6A9 SLC7A10 SLC9A8 SLCO2B1 SLCO3A1 SLCO4A1 SLFN11 SLFN12L SMAD2 SMAD6 SMAD7 SMAP2 SMARCA2 SMARCE1 SMIM12 SMIM20 SMIM23 SMIM29 SMNDC1 SMPD1 SMPD3 SMTN SMUG1 SMURF2 SNAI1 SNAPIN SNN SNRK SNTB2 SNX18 SNX33 SNX9 SOCS2 SOCS3 SORBS2 SORBS3 SORL1 SOST SOWAHB SOWAHC SP100 SP3 SPAAR SPAG6 SPAG9 SPARC SPATA2 SPATA31G1 SPATA6 SPATC1 SPC24 SPDYC SPG7 SPI1 SPINK14 SPNS2 SPNS3 SPOCD1 SPON2 SPOP SPRED1 SPRED2 SPRING1 SPRY1 SPRY2 SPSB1 SPTBN1 SPTLC2 SRGN SRP9 SRSF10 SRSF6 SRSF7 SRSF8 SSB SSBP2 SSBP3 SSR2 SSR3 SSTR1 SSTR4 SSUH2 ST14 ST3GAL1 ST3GAL4 ST8SIA6 STAC2 STARD13 STAT3 STAT5A STAT6 STC1 STEAP4 STING1 STK35 STMND1 STMP1 STOX2 STPG4 STT3B STX4 SULT1A2 SUSD2 SUSD3 SUV39H1 SWAP70 SYF2 SYNE3 SYNPO SYS1 SYT15B SYT8 TAB1 TAB2 TAC4 TACC1 TACR2 TACSTD2 TAF1B TAGAP TAGLN2 TAL1 TALDO1 TANC1 TANK TASOR TAX1BP1 TBC1D1 TBC1D14 TBC1D22A TBC1D2B TBKBP1 TBL1X TBL2 TBX21 TBX3 TCEA2 TCF7 TCF7L2 TCIM TCOF1 TCP10L TCP11 TCTN1 TDRD10 TDRP TEAD1 TEF TEKT3 TENT5B TESK1 TEX13D TEX2 TEX29 TEX44 TFAP2E TFAP4 TFB1M TFCP2L1 TFF3 TFPI TGFBI TGFBR1 TGFBR2 TGM2 TGM5 THAP12 THBD THBS1 THBS2 THEM4 THRA THRAP3 THSD4 TIE1 TIMM21 TINAGL1 TIPARP TIPE1 TIRAP TLCD2 TLDC2 TLE1 TLE3 TLE6 TLR3 TLR5 TLR9 TM4SF4 TM9SF1 TMBIM4 TMC5 TMED10 TMEM100 TMEM119 TMEM120B TMEM125 TMEM161B TMEM170B TMEM184B TMEM185B TMEM218 TMEM225B TMEM242 TMEM247 TMEM250 TMEM254 TMEM270 TMEM39B TMEM41B TMEM54 TMEM62 TMEM92 TMEM94 TMPRSS13 TMPRSS2 TMSB4X TNFRSF10C TNFRSF19 TNFRSF9 TNFSF14 TNFSF15 TNFSF8 TNFSF9 TNIP1 TNIP2 TNIP3 TNNI2 TNS1 TNS3 TNXB TOB1 TOB2 TP53BP2 TP53I11 TPCN2 TPRG1L TPST1 TRABD TRABD2B TRAF3IP2 TRAK1 TRANK1 TRAPPC9 TRARG1 TRDMT1 TREH TREML2 TRIB1 TRIB3 TRIM33 TRIM43 TRIM47 TRIM67 TRIM69 TRIM8 TRIP13 TRMT61A TRMT9B TRNP1 TSC22D3 TSEN15 TSEN2 TSGA10IP TSKU TSLIG3B TSN TSPAN11 TSPAN14 TSPAN16 TSPAN9 TSPO TTC1 TTC29 TTC39C TTLL2 TTYH3 TUBA1C TUBB4A TUT4 TVP23A TVP23B TXN2 TXNDC2 TXNIP TXNL1 UACA UBAC1 UBALD1 UBB UBD UBE2E1 UBE2F UBE2L6 UBL3 UCHL1 UCP2 ULK4 UMODL1 UNC119B UNCX UPK3BL1 UQCR10 UQCRC2 URB2 USP22 USP4 UST UTP11 UTRN UXS1 VAPA VASH1 VAV3 VCL VEGFA VEZF1 VILL VIPR1 VIPR2 VPS26C VPS37B VSIG10 VSX2 VWF WAPL WASF3 WASHC2C WDR1 WDR11 WDR31 WDR38 WDR5 WDR82 WEE1 WFDC1 WFIKKN2 WNT11 WNT4 WNT5A WNT7A WSB1 WWC3 WWP1 XAF1 XCL2 XCR1 XIRP1 XPNPEP1 YPEL2 YWHAE YWHAQ ZBED4 ZBED5 ZBP1 ZBTB10 ZBTB16 ZBTB18 ZBTB40 ZBTB43 ZBTB46 ZBTB7A ZBTB9 ZC3H12C ZCCHC2 ZDHHC7 ZFP36L1 ZFP36L2 ZFP92 ZGLP1 ZHX3 ZMYM1 ZMYM4 ZMYND15 ZMYND19 ZNF251 ZNF273 ZNF281 ZNF318 ZNF32 ZNF329 ZNF354A ZNF366 ZNF429 ZNF444 ZNF467 ZNF469 ZNF485 ZNF493 ZNF536 ZNF579 ZNF580 ZNF592 ZNF596 ZNF608 ZNF609 ZNF621 ZNF628 ZNF648 ZNF697 ZNF704 ZNF705B ZNF705G ZNF709 ZNF710 ZNF764 ZNF774 ZNF778 ZNF792 ZNF831 ZNG1B ZNHIT3 ZRANB1 ZSCAN10 ZSWIM6

Column: ADVS-12-e09344-s002.xlsx-C_CDEs_peaks-Gene_Name
Genes (2159): A2M A3GALT2 AADACL4 ABCA8 ABCD3 ABHD16B ABHD2 ABI3BP ABLIM2 ABLIM3 ABRAXAS1 ABT1 ACACB ACAT1 ACBD6 ACCSL ACER2 ACER3 ACHE ACOT11 ACP5 ACP7 ACSBG2 ACSL1 ACSL3 ACSL5 ACSM2B ACTA1 ACTB ACTBL2 ACTG1 ACTR2 ACVRL1 ADA2 ADAM11 ADAM17 ADAM2 ADAMTS1 ADAMTS10 ADAMTS15 ADAMTS2 ADAMTS5 ADAP1 ADAT2 ADCY7 ADGRB2 ADGRD1 ADGRE1 ADGRF1 ADGRF5 ADGRL1 ADI1 ADO ADRA2C ADRB1 ADRB2 ADTRP AEBP2 AFAP1L2 AGAP1 AGO1 AGO4 AGPAT2 AGPAT3 AGR3 AGRP AGTPBP1 AGTRAP AHCYL1 AHDC1 AHR AIRIM AK2 AKIRIN2 AKTIP ALAS1 ALCAM ALDH1A2 ALDH1L1 ALDH2 ALG10 ALG10B ALG1L2 ALKBH3 ALOX12B ALOX5AP ALPL AMMECR1L ANAPC15 ANAPC4 ANG ANGPTL1 ANGPTL4 ANK2 ANKDD1A ANKRD1 ANKRD33 ANKRD40CL ANO10 ANP32D ANPEP ANXA5 AP1M1 AP1M2 AP3M2 APBB1IP APBB3 APLP2 APOA4 APOL2 APOL3 APOL4 APOL6 AQP1 AR ARAP3 ARC ARFGAP3 ARGLU1 ARHGAP12 ARHGAP15 ARHGAP18 ARHGAP20 ARHGAP23 ARHGAP27 ARHGAP28 ARHGAP29 ARHGAP39 ARHGEF2 ARHGEF37 ARID1B ARID5B ARL11 ARL8B ARMC3 ARMC9 ARPC1B ARRB1 ARRDC2 ARSA ARSI ART4 ASAP1 ASAP2 ASCL2 ASDURF ASGR1 ASGR2 ASIC1 ASIC4 ASL ASPRV1 ASXL1 ATAD3A ATG16L1 ATG16L2 ATL2 ATOH8 ATP11A ATP2A2 ATP2B1 ATP4B ATP5MC1 ATP5MJ ATP6AP2 ATP6V1B2 ATP6V1H ATP8A1 ATXN2 ATXN2L AUH AURKAIP1 AXIN2 AZGP1 B2M B3GALNT1 B3GNT2 B3GNT7 B4GALT5 BAG5 BANF2 BATF BATF3 BAZ1B BAZ2B BCAR1 BCL2A1 BCL2L14 BCL7B BDKRB2 BHLHA9 BHLHE41 BICRA BIK BIN3 BLOC1S3 BLTP1 BMF BMP2 BMP2K BMP4 BMP5 BMPR1A BNIP3L BOD1 BPI BPIFA2 BPNT2 BRD1 BRI3 BSG BTF3 BTG2 BUB3 C11orf42 C11orf96 C14orf132 C14orf180 C16orf54 C16orf78 C16orf86 C1QTNF12 C1QTNF5 C1orf115 C1orf116 C1orf162 C1orf52 C20orf202 C3 C5orf46 C9orf152 C9orf72 CA4 CABCOCO1 CABLES1 CABP2 CABP7 CACNA1C CACNA2D2 CACNA2D3 CACNB3 CACNG6 CACUL1 CALM1 CALM3 CAMP CAPN12 CAPN13 CAPZB CARD19 CARHSP1 CARMIL2 CASS4 CAT CAV2 CAVIN2 CAVIN3 CBFA2T3 CBR4 CBS CBX6 CBX7 CCDC13 CCDC170 CCDC177 CCDC185 CCDC42 CCDC69 CCDC71L CCDC8 CCL18 CCL2 CCL21 CCL26 CCL3 CCL8 CCM2L CCN1 CCN2 CCN5 CCN6 CCNE1 CCNI CCNYL1 CCR1 CCR2 CCR3 CCR4 CCR7 CCRL2 CCSER2 CD14 CD180 CD28 CD2AP CD34 CD38 CD3E CD4 CD40 CD47 CD5 CD55 CD74 CD82 CD83 CD9 CDC23 CDC25A CDC40 CDC42BPA CDC42BPG CDC42EP1 CDC42EP2 CDC42EP3 CDC7 CDH16 CDH23 CDH5 CDHR3 CDIPT CDK1 CDK9 CDKN2AIP CDKN3 CDON CDRT4 CDT1 CDV3 CDX1 CEACAM16 CEACAM4 CEACAM6 CEBPA CEBPD CEBPE CELA3B CEMIP2 CENPO CENPV CEP170B CEP63 CES4A CETP CFAP126 CFAP161 CFAP54 CFL2 CGGBP1 CHAC1 CHAC2 CHD1 CHERP CHI3L1 CHKA CHMP1A CHMP4B CHMP6 CHRAC1 CHRDL2 CHRM1 CHRNA6 CHRNA9 CHST12 CHST15 CHST3 CHST7 CHSY1 CIB4 CIBAR2 CIDEA CIDEC CIITA CIMAP1D CIMIP1 CIMIP6 CIROZ CKB CKS2 CLDN23 CLDN5 CLDN9 CLEC10A CLEC18A CLEC3B CLIC4 CMBL CMC1 CMIP CMTM4 CMTM6 CMTM8 CNOT11 CNOT6 CNOT8 CNPY1 CNR2 CNTF CNTFR CNTROB COL13A1 COL14A1 COL15A1 COL16A1 COL18A1 COL5A1 COL6A1 COL6A2 COL6A3 COLEC11 COLQ COMP COPRS COPS8 COQ8A CORO1A CORO1C COX4I1 COX7A1 CPAMD8 CPEB4 CPLANE2 CPM CPNE2 CPNE5 CPQ CPSF6 CPT1A CPT2 CR2 CRABP1 CRB2 CREB3L1 CREM CRIP1 CRISPLD2 CRK CRY2 CRYBA2 CRYBA4 CRYGN CSE1L CSF1 CSF2 CSF2RB CSF3R CSNK1D CSNK1G3 CSNK2A3 CSPG4 CSRNP1 CST3 CTAGE1 CTCFL CTLA4 CTNNA1 CTNNB1 CTPS1 CTR9 CTRC CTSB CTSC CTSD CTSL CTSZ CTTNBP2NL CTU1 CWC15 CWC27 CX3CL1 CX3CR1 CXCL2 CXCR1 CXCR2 CXCR3 CXCR4 CXCR5 CXXC5 CYB561 CYB561D1 CYB5A CYB5B CYB5R3 CYP1A2 CYP1B1 CYP2B6 CYP2R1 CYP2S1 CYP46A1 CYP4B1 CYP8B1 CYRIA CYS1 CYSLTR2 CYTH4 CYTL1 DAAM1 DAB2 DAB2IP DAG1 DAND5 DAPK1 DAPK2 DARS1 DBN1 DCAKD DCANP1 DCP2 DDIT4 DDX43 DEDD2 DEGS2 DELE1 DENND2A DENND3 DENND4A DENND4C DENND5A DHRS2 DHRS3 DHRS7B DHRS9 DIO3 DIPK1B DLC1 DLK1 DLL4 DLST DMAC1 DMBT1 DNAAF4 DNAH5 DNAI2 DNAJC1 DNAJC13 DNAL1 DNASE1 DNASE2B DNPEP DOK2 DPEP3 DPF1 DPH3 DPH5 DPRX DPYSL2 DRAM1 DRC2 DRC7 DRC8 DRD3 DRD5 DRGX DTWD1 DUSP1 DUSP23 DUSP4 DUSP5 DUSP6 DUSP8 DUT DYRK1A DYSF E2F1 ECHDC1 ECRG4 EDAR EDC3 EDN1 EDN2 EED EEIG1 EFEMP1 EFNA1 EFNB1 EFNB2 EGFL7 EGFLAM EGR1 EGR3 EID2 EIF4E3 EIF4G3 ELF2 ELK3 ELN ELOA EMB EMC3 EMD EMID1 EML1 EML4 EMP1 EMP2 ENAH ENG ENSA EOMES EPAS1 EPB41L4B EPC1 EPC2 EPDR1 EPOR EPS8L3 ERAP1 ERCC6L2 ERICH4 ERRFI1 ETAA1 ETS1 ETV1 ETV4 EVA1B EVI5 EXOC2 EYA3 EZH1 EZR F12 F2RL3 FABP5 FADD FAHD2A FAM107B FAM110D FAM117A FAM174B FAM187B FAM20C FAM240A FAM241A FAM50B FAM53A FAM78A FAM86B2 FAM90A26 FAM9C FASLG FBLN1 FBN3 FBP1 FBXO47 FBXO48 FCER2 FCGBP FCGR1A FCGRT FCHSD2 FCN1 FCN2 FCRL5 FDX1 FEM1C FERMT2 FFAR2 FGD2 FGF1 FGF18 FGF21 FGF3 FGFR3 FGFRL1 FGR FHAD1 FILIP1 FKBP11 FLT1 FMOD FOS FOSL2 FOXD4 FOXF1 FOXF2 FOXI1 FOXJ2 FOXN2 FOXN3 FOXP2 FOXQ1 FOXS1 FPGS FPR1 FPR2 FPR3 FRAT2 FRMD4B FRS2 FRS3 FSTL1 FURIN FXYD4 FXYD6 FYCO1 FZD1 FZD5 G3BP2 G6PC1 GADD45A GADD45B GADD45G GAL3ST2 GALNT12 GALNT15 GALNT5 GALR1 GAS2L1 GATA5 GATA6 GCLC GCNT1 GCOM1 GDF10 GEM GET1 GFI1 GFPT1 GFRA2 GGTA1 GGTLC1 GIMAP2 GIMAP4 GIMAP5 GIMAP6 GIMAP7 GJA5 GJB1 GLCE GLIPR2 GLIS2 GLIS3 GLRX GLS GMFG GMPR GNA15 GNAQ GNAT3 GNB1 GNG8 GNL2 GNLY GNPDA1 GP9 GPAM GPAT3 GPC1 GPHB5 GPIHBP1 GPR132 GPR135 GPR141 GPR157 GPR160 GPR3 GPR6 GPR68 GPR78 GPR88 GPRIN2 GPX3 GRAMD1A GRAMD2B GRHPR GRIFIN GRXCR1 GRXCR2 GSE1 GSG1 GSK3B GSTP1 GTPBP4 GUCA2A GYPC GZMB GZMM H1-8 HAAO HABP2 HACE1 HAPSTR1 HAS2 HAS3 HAUS3 HCRTR1 HDAC7 HEG1 HELB HELT HELZ HEMK2 HERC1 HES4 HEXIM2 HEY1 HGF HHEX HIF3A HILPDA HJV HLA-DOA HLA-DPA1 HLA-DQA1 HLA-DRA HLA-E HMCN1 HMGCS2 HMGN2 HMX1 HNRNPLL HOMER3 HP HPCAL1 HPGD HPS6 HS3ST1 HS3ST6 HS6ST1 HSD11B2 HSD17B4 HSD17B6 HSPA8 HSPA9 HSPB3 HSPB8 HTR1D HTRA3 HVCN1 HYAL1 HYI ICAM1 ICAM3 ICOS ICOSLG ID3 IER2 IFFO2 IFI27L2 IFI30 IFI6 IFIT1B IFIT2 IFIT3 IFITM3 IFNB1 IFNL3 IFRD1 IFT81 IGF2R IGFBP3 IGFBP4 IGFBP5 IGIP IGSF23 IKZF1 IL10RA IL12RB1 IL13 IL15RA IL16 IL17C IL17RA IL17RE IL1R1 IL21R IL22RA2 IL24 IL2RB IL32 IL33 IL33R IL4R IL6ST INAFM2 INCENP INHA INHBA INIP INKA2 INO80 INO80C INPP5D INSIG1 INSIG2 IPO5 IQSEC1 IRAG1 IRF1 IRF2BP1 IRF2BPL IRF4 IRS2 IRX1 IRX2 IRX5 ISCU ISLR ISOC2 ITGA11 ITGA6 ITGB1 ITGB3 ITIH5 ITM2B ITPR2 ITSN2 IVD IYD JADE1 JAG2 JARID2 JCAD JDP2 JMJD1C JPH2 JPH3 KANK3 KAT5 KAT6B KAZALD1 KBTBD12 KBTBD13 KBTBD8 KCNA10 KCNA2 KCNA3 KCNE2 KCNF1 KCNG2 KCNJ1 KCNJ12 KCNJ2 KCNK5 KCNQ4 KCNS3 KCP KCTD12 KCTD15 KCTD6 KDM8 KHDRBS1 KIAA0040 KIAA1671 KICS2 KIF12 KIF21B KIF25 KIF7 KIFC1 KIFC3 KIRREL1 KIT KL KLC1 KLF13 KLF15 KLF2 KLF4 KLF6 KLF9 KLHL24 KLHL29 KPNA2 KRT24 KRT85 KRTAP5-11 LAIR1 LAPTM5 LARP1 LAT LATS2 LBH LBHD2 LCLAT1 LCN12 LDLRAD1 LDLRAP1 LGALS1 LGALS2 LGALSL LGMN LHFPL7 LIAT1 LILRA5 LILRA6 LILRB1 LIMD1 LINGO3 LIPG LIPH LITAF LMBR1 LMNB1 LMO1 LMO2 LMX1B LOC102724652 LOC400499 LPCAT1 LPIN2 LPL LRATD2 LRCOL1 LRFN2 LRFN3 LRP5 LRP6 LRRC30 LRRC32 LRRC37A LRRC3C LRRC49 LRRC63 LRRC74A LRRC75A LRRC8D LRRFIP1 LRRK2 LRRN4 LSM10 LSM11 LSM3 LSP1 LTA4H LTBP4 LUZP1 LUZP4 LY6E LY6G5C LY6H LYPD2 LYRM1 LYZ LYZL2 MAB21L3 MAB21L4 MACROH2A2 MAF MAFB MAFF MALL MAML3 MAN1A1 MAN1C1 MAN2A1 MAN2B1 MAP1LC3B2 MAP2K3 MAP3K10 MAP3K14 MAP3K8 MAP4 MAP7D1 MAPK1 MAPK13 MAPK1IP1L MAPK3 MAPKAPK2 MARCKSL1 MARCO MATN1 MATN4 MATR3 MAVS MAX MB MBIP MBOAT2 MCFD2 MCL1 MCM5 MCU MDFI ME1 MEAK7 MED11 MED13L MED30 MED4 MED8 MED9 MEF2A MEF2D MEFV MEGF9 MEIS3 MEOX1 METRN METRNL METTL2B METTL6 MFAP4 MFSD2A MGAT1 MGP MIA MIB2 MICAL2 MICALL2 MIIP MISP MITF MKNK2 MKRN2 MLN MLNR MLPH MLXIP MMP15 MMP28 MNDA MOB1A MOB1B MOB2 MOB3B MOGAT1 MORF4L1 MPC1 MPL MPP7 MPRIP MREG MRGBP MRGPRD MRGPRF MRO MRPL1 MRPL11 MRPL14 MRPL17 MRPL20 MRPL27 MRPL38 MRPS18A MRPS23 MRPS5 MRTFB MSMP MSN MST1R MT2A MT4 MTHFD2L MTM1 MTPAP MTURN MTX2 MUCL3 MXD4 MXI1 MYADM MYCL MYEOV MYH10 MYH9 MYL3 MYL4 MYLIP MYLK2 MYLK4 MYMK MYMX MYO10 MYO1B MYOC MYOM3 MYOT MYSM1 N4BP1 NABP1 NACC2 NAIP NAMPT NANOS1 NANS NAV1 NAV2 NBPF19 NBPF20 NBPF26 NBPF8 NBPF9 NCF2 NCK2 NCOA1 NCOR2 NCR2 NDEL1 NDFIP1 NDRG1 NDRG4 NDUFA12 NDUFB3 NDUFB4 NEB NEDD4L NEDD9 NEK6 NENF NEURL1B NEURL3 NEUROG1 NFATC1 NFATC3 NFE2 NFIA NFIC NFIX NFKB2 NFKBIA NFKBIZ NHLH1 NHLH2 NHLRC2 NHLRC3 NKX1-1 NKX2-6 NLRP12 NLRP3 NMRAL1 NMUR1 NNMT NOC4L NOD2 NODAL NOLC1 NOS1 NOS2 NOTCH2 NOTCH2NLA NOTCH2NLB NOTCH4 NOTO NOTUM NPFFR1 NPIPA7 NPIPB12 NPIPB13 NPTX1 NPY4R NR1H2 NR2F1 NR3C1 NR4A2 NR5A2 NRARP NRGN NRIP3 NRP1 NRP2 NRROS NSD1 NT5DC4 NT5M NTAQ1 NTMT1 NTSR1 NUAK1 NUCLEOLIN NUDT14 NUP160 NUP188 NUP210 NUTM2A NVL NXPH3 NXT1 OAZ2 OBSCN ODF1 ODF4 OLFML3 OLIG2 OPN1LW OPRD1 OPTC OR10AD1 OR14J1 OR1F1 OR2S2 OR56B4 OR5B21 OR6S1 ORAI2 ORM1 OSBPL10 OSBPL11 OSBPL7 OSBPL9 OSGIN1 OSGIN2 OSR1 OSTF1 OTOS OTUD1 OTULINL P2RX7 P2RY6 P2RY8 P4HB PABPN1L PACRGL PACSIN2 PADI2 PAFAH2 PAG1 PAPLN PAPSS1 PAPSS2 PAQR5 PAQR8 PARD3B PARP11 PARP8 PAX8 PCBP3 PCDH1 PCK1 PCM1 PCSK9 PDCD1 PDCD1LG2 PDCD6IP PDCL PDE4B PDE4D PDGFA PDGFB PDGFC PDGFRB PDHX PDK4 PDLIM1 PDLIM3 PDPK1 PDZD8 PEAK3 PEBP4 PECAM1 PELI2 PELO PEMT PEX14 PEX39 PFDN1 PFKFB3 PGF PGM2 PHACTR2 PHACTR3 PHC2 PHLDA1 PHLDA2 PHOSPHO1 PIAS1 PICALM PID1 PIGR PIGV PIK3CD PIK3R1 PIM1 PISD PITPNA PITPNM2 PITPNM3 PKDCC PLA2G2D PLA2G2F PLA2G4D PLA2G4E PLA2G4F PLAC8 PLAT PLB1 PLCG2 PLCXD1 PLEKHA2 PLEKHB1 PLEKHF1 PLEKHG6 PLEKHM2 PLEKHM3 PLEKHO2 PLIN2 PLLP PLPP1 PLPP2 PLPP7 PLXNA1 PLXNA2 PLXNC1 PLXND1 PMEPA1 PNRC1 PODXL POLD3 POLR2M POMGNT2 PON1 POP1 POP4 POPDC2 PP2D1 PPA1 PPARA PPARGC1B PPCDC PPIF PPP1R15A PPP1R16B PPP1R21 PPP1R26 PPP1R35 PPP2R2A PPP4R4 PPP6R3 PPTC7 PRCD PRDM1 PRDM11 PRDM2 PRELP PREX1 PRF1 PRG4 PRICKLE2 PRIM2 PRKAG3 PRKCD PRKCQ PRLHR PRMT2 PRMT2IP PROK1 PROP1 PRP4K PRPH2 PRR29 PRR5 PRSS48 PRTG PRX PSD4 PSEN2 PSMA3 PSMB1 PSMD12 PSME3IP1 PSMG1 PSTPIP1 PTAFR PTAR1 PTBP1 PTCD2 PTCRA PTEN PTGER2 PTGER4 PTGIR PTGIS PTGS1 PTH1R PTK2 PTP4A1 PTP4A2 PTPDC1 PTPN1 PTPN2 PTPN20 PTPN23 PTPN7 PTPRJ PTPRM PTPRO PTTG1IP PUM2 PURB PWWP2B PXDN PXYLP1 PYGM QPCT QSOX1 QTMAN QTRT2 RAB11A RAB17 RAB27B RAB3IL1 RAD23B RALB RALGAPA2 RALY RANBP3L RANBP9 RANGRF RAP1B RAPGEF3 RAPH1 RASA3 RASA4 RASD2 RASEF RASGEF1B RASGRP1 RASL11A RASL12 RASSF10 RASSF2 RASSF3 RASSF5 RBBP6 RBM14-RBM4 RBM15 RBM17 RBMS1 RBMS2 RBP7 RBPJ RBPMS RBSN RCAN3 RCBTB2 RD3 REELD1 RELL1 RELT RERE RETN REV1 REXO5 RFLNB RFPL3 RFT1 RFTN1 RFX8 RGCC RGS12 RGS2 RGS3 RGS6 RGS9 RHOBTB2 RHOU RIC1 RILPL2 RIN1 RIN2 RIPOR2 RIPOR3 RLF RLIM RLN3 RMDN2 RNASE1 RNASE2 RNASE3 RNASE4 RNASE6 RND1 RNF126 RNF130 RNF138 RNF187 RNF19B RNF222 RNF223 RNF38 RNLS ROBO3 ROBO4 ROCK1 ROCK2 ROPN1 ROR1 RPAP3 RPE65 RPH3AL RPL19 RPL24 RPL29 RPL3 RPL37A RPLP1 RPN1 RPS14 RPS3 RPS6KA3 RPS6KL1 RPTN RPUSD3 RPUSD4 RRAD RRAGC RRAS RRAS2 RREB1 RSPH1 RTN4 RTN4RL2 RTRAF RUBCNL RUFY4 RUSF1 RXRA RXRG RYBP S100A10 S100A16 S100A3 S1PR1 S1PR2 S1PR3 S1PR4 SAMD4A SAMHD1 SAR1A SARAF SASH1 SAXO4 SAXO5 SC5D SCAMP4 SCARB1 SCEL SCGB1A1 SCGB1C2 SCGB3A1 SCHIP1 SCML4 SCN4A SCN4B SCUBE3 SDHB SEC11A SEC14L1 SEC14L3 SEC22B SEC61B SEC62 SELENON SEMA3C SEMA3G SEMA4B SEMA6B SENP8 SEPHS1 SEPTIN10 SEPTIN9 SERBP1 SERHL2 SERP2 SERPINA1 SERPINB1 SERPINB6 SERPINB9 SERPINE1 SERPINH1 SESN3 SETD7 SETMAR SF3B1 SFRP2 SFRP5 SFTA2 SFTPA1 SFTPB SFTPD SGK1 SH2B3 SH2D6 SH3BP2 SH3BP5 SH3BP5L SH3GLB1 SH3PXD2B SHANK2 SHANK3 SHB SHH SHISAL1 SHLD1 SIAH3 SIGLEC10 SIGLEC14 SIGLEC8 SIGLEC9 SIK1 SIK2 SIL1 SIRPA SIRT5 SKIDA1 SLC12A7 SLC14A1 SLC15A3 SLC16A14 SLC16A5 SLC16A9 SLC18A1 SLC19A3 SLC1A5 SLC1A7 SLC20A1 SLC20A2 SLC22A6 SLC22A8 SLC23A2 SLC24A4 SLC25A19 SLC25A24 SLC25A30 SLC25A37 SLC25A4 SLC25A45 SLC25A51 SLC29A3 SLC2A6 SLC34A2 SLC35E2B SLC35F6 SLC35G3 SLC38A10 SLC38A8 SLC38A9 SLC3A2 SLC40A1 SLC43A3 SLC44A1 SLC45A1 SLC45A4 SLC48A1 SLC4A3 SLC4A7 SLC5A12 SLC5A9 SLC60A1 SLC61A1 SLC66A2 SLC6A1 SLC6A6 SLC6A9 SLC7A10 SLC9A8 SLCO2B1 SLCO3A1 SLCO4A1 SLFN11 SLFN12L SMAD2 SMAD6 SMAD7 SMAP2 SMARCA2 SMARCE1 SMIM12 SMIM20 SMIM23 SMIM29 SMIM40 SMNDC1 SMPD1 SMPD3 SMTN SMUG1 SMURF2 SNAI1 SNAPIN SNN SNRK SNTB2 SNX18 SNX33 SNX9 SOCS2 SOCS3 SORBS2 SORBS3 SORL1 SOST SOWAHB SOWAHC SP100 SP3 SPAAR SPAG6 SPAG9 SPARC SPATA2 SPATA31G1 SPATA6 SPATC1 SPC24 SPDYC SPG7 SPI1 SPINK14 SPNS2 SPNS3 SPOCD1 SPON2 SPOP SPRED1 SPRED2 SPRING1 SPRY1 SPRY2 SPSB1 SPTBN1 SPTLC2 SRGN SRP9 SRSF10 SRSF6 SRSF7 SRSF8 SSB SSBP2 SSBP3 SSR2 SSR3 SSTR1 SSTR4 SSUH2 ST14 ST3GAL1 ST3GAL4 ST8SIA6 STAC2 STARD13 STAT3 STAT5A STAT6 STC1 STEAP4 STING1 STK35 STMND1 STMP1 STOX2 STPG4 STT3B STX4 SULT1A2 SUSD2 SUSD3 SUV39H1 SWAP70 SYF2 SYNE3 SYNPO SYS1 SYT8 TAB1 TAB2 TAC4 TACC1 TACR2 TACSTD2 TAF1B TAGAP TAGLN2 TAL1 TALDO1 TANC1 TANK TARP TASOR TAX1BP1 TBC1D1 TBC1D14 TBC1D22A TBC1D2B TBKBP1 TBL1X TBL2 TBX21 TBX3 TCEA2 TCF7 TCF7L2 TCIM TCOF1 TCP10L TCP11 TCTN1 TDRD10 TDRP TEAD1 TEF TEKT3 TENT5B TESK1 TEX13D TEX2 TEX29 TEX44 TFAP2E TFAP4 TFB1M TFCP2L1 TFF3 TFPI TGFBI TGFBR1 TGFBR2 TGM2 TGM5 THAP12 THBD THBS1 THBS2 THEM4 THRA THRAP3 THSD4 TIE1 TIMM21 TINAGL1 TIPARP TIPE1 TIRAP TLCD2 TLDC2 TLE1 TLE3 TLE6 TLR3 TLR5 TLR9 TM4SF4 TM9SF1 TMBIM4 TMC5 TMED10 TMEM100 TMEM119 TMEM120B TMEM125 TMEM161B TMEM170B TMEM184B TMEM185B TMEM218 TMEM225B TMEM242 TMEM247 TMEM250 TMEM254 TMEM270 TMEM39B TMEM41B TMEM54 TMEM62 TMEM92 TMEM94 TMPRSS13 TMPRSS2 TMSB4X TNFRSF10C TNFRSF19 TNFRSF9 TNFSF14 TNFSF15 TNFSF8 TNFSF9 TNIP1 TNIP2 TNIP3 TNNI2 TNS1 TNS3 TNXB TOB1 TOB2 TP53BP2 TP53I11 TPCN2 TPRG1L TPST1 TRABD TRABD2B TRAF3IP2 TRAK1 TRANK1 TRAPPC9 TRARG1 TRDMT1 TREH TREML2 TRIB1 TRIB3 TRIM33 TRIM43 TRIM47 TRIM67 TRIM69 TRIM8 TRIP13 TRMT61A TRMT9B TRNP1 TSC22D3 TSEN15 TSEN2 TSGA10IP TSKU TSLIG3B TSN TSPAN11 TSPAN14 TSPAN16 TSPAN9 TSPO TTC1 TTC29 TTC39C TTLL2 TTYH3 TUBA1C TUBB4A TUT4 TVP23A TVP23B TXN2 TXNDC2 TXNIP TXNL1 UACA UBAC1 UBALD1 UBB UBD UBE2E1 UBE2F UBE2L6 UBL3 UCHL1 UCP2 ULK4 UMODL1 UNC119B UNCX UPK3BL1 UQCR10 UQCRC2 URB2 USP22 USP4 UST UTP11 UTRN UXS1 VAPA VASH1 VAV3 VCL VEGFA VEZF1 VILL VIPR1 VIPR2 VPS26C VPS37B VSIG10 VSX2 VWF WAPL WASF3 WASHC2C WDR1 WDR11 WDR31 WDR38 WDR5 WDR82 WEE1 WFDC1 WFIKKN2 WNT11 WNT4 WNT5A WNT7A WSB1 WWC3 WWP1 XAF1 XCL2 XCR1 XIRP1 XPNPEP1 YPEL2 YWHAE YWHAQ ZBED4 ZBED5 ZBP1 ZBTB10 ZBTB16 ZBTB18 ZBTB40 ZBTB43 ZBTB46 ZBTB7A ZBTB9 ZC3H12C ZCCHC2 ZDHHC7 ZFP36L1 ZFP36L2 ZFP92 ZGLP1 ZHX3 ZMYM1 ZMYM4 ZMYND15 ZMYND19 ZNF251 ZNF273 ZNF281 ZNF318 ZNF32 ZNF329 ZNF354A ZNF366 ZNF429 ZNF444 ZNF467 ZNF469 ZNF485 ZNF493 ZNF536 ZNF579 ZNF580 ZNF592 ZNF596 ZNF608 ZNF609 ZNF621 ZNF628 ZNF648 ZNF697 ZNF704 ZNF705B ZNF705G ZNF709 ZNF710 ZNF764 ZNF774 ZNF778 ZNF792 ZNF831 ZNG1B ZNHIT3 ZRANB1 ZSCAN10 ZSWIM6
